Paper: PMC3154176
Source: Rummagene, which extracts columns of genes from supplementary tables. Genes are given as human symbols even where the study used another organism, and not in the table's order.

Column: 1471-2407-11-291.nxml--Gene
Caption: or homozygote mutant. The polymorphism was determined and the results are shown in Table **3**  Polymorphism distributionXRCC3XRCC1GSTP1RAD51GSTA1
Genes (5): RAD51, GSTP1, XRCC3, GSTA1, XRCC1
